Paper: PMC4190101 (part 2 of 4)
Gene lists read by software from the paper's tables and supplementary files (Rummagene). Names were converted to human gene symbols, whatever the organism studied; row order is not kept.

Column: pone.0108818.s004.xls-RS-L-Gene
Genes (1032): ABAT, ABCA12, ABCA4, ACE2, ACKR3, ACOT8, ACSS3, ACTA2, ACTR3C, ADAM28, ADAMDEC1, ADAMTS12, ADAMTS16, ADCY9, ADGRF1, ADGRF5, ADGRG1, ADGRG2, ADGRG7, ADH1C, ADM, ADORA3, ADRA2A, ADRB1, ADSS1, ADTRP, AEBP1, AFAP1L1, AFAP1L2, AGR2, AGR3, AGT, AHCYL2, AHNAK2, AHRR, AIM2, AJUBA, AKR1C3, ALDH1A3, ALDH8A1, ALOX15B, ALOX5AP, AMIGO2, ANG, ANKFN1, ANKHD1, ANKRD22, ANKRD36B, ANKRD36C, ANKRD40CL, ANKRD44, ANKRD45, ANO1, ANOS1, APOBEC1, AQP1, AQP5, AREG, ARHGAP20, ARHGAP42, ARL14, ARL4C, ARNT2, ARSJ, ARSL, ARX, ASPHD2, ASRGL1, ATP6V0D2, ATP7B, ATP8A1, AUTS2, B3GLCT, B3GNT6, B4GALT6, BAAT, BAG1, BAG2, BCAS1, BCL10, BCL2A1, BCL2L15, BCO1, BDKRB2, BEX1, BEX5, BHMT2, BIRC5, BMAL2, BMP5, BMPR1B, BNIPL, BST2, BTC, BUB1, C12orf56, C12orf75, C1QA, C1QB, C2, C2CD4A, C3orf52, C3orf80, C4BPA, C5AR1, CA2, CA9, CALCA, CALCRL, CALHM6, CAPN13, CAPN5, CAPN6, CAPN9, CATSPERB, CCDC160, CCDC169, CCDC198, CCL18, CCL20, CCL28, CCL8, CCN2, CCN4, CCR1, CCR2, CD109, CD14, CD207, CD274, CD52, CD69, CD80, CDA, CDC42BPA, CDC42EP3, CDC6, CDCA2, CDCA3, CDCA7, CDCP1, CDH11, CDH17, CDH2, CDH26, CDH3, CDK5R1, CDK6, CDKN2A, CDKN2B, CEACAM7, CENPI, CENPU, CENPV, CENPW, CFAP184, CFAP251, CFI, CGA, CHGB, CHL1, CHODL, CHRNA1, CHRNA9, CHST6, CHURC1, CITED2, CLCA2, CLDN10, CLDN23, CLDN6, CLDN8, CLEC2B, CLEC5A, CLIC3, CLIC5, CLIC6, CLK4, CMBL, CMYA5, CNIH4, CNKSR2, CNMD, CNR1, CNTN1, CNTN3, CNTN4, CNTN6, COA1, COL17A1, COL22A1, COL28A1, COL2A1, COL4A2, COL6A5, COL6A6, CORIN, COXFA4L3, CP, CPA3, CPD, CPM, CPNE4, CPS1, CPXM2, CR1, CRACD, CRIP1, CRISP2, CRISP3, CRISPLD1, CRLF1, CROT, CRTAM, CSPG5, CST1, CST4, CST6, CSTA, CTNND2, CTSV, CTTN, CXCL1, CXCL10, CXCL12, CXCL14, CXCL17, CXCL3, CXCL6, CXCR4, CYBRD1, CYP24A1, CYP39A1, CYP4B1, CYP4F3, CYP4X1, CYP7B1, CYSLTR1, DCBLD2, DCLK1, DDIT4L, DDX43, DENND1A, DEPDC7, DHRS2, DIAPH3, DKK2, DMKN, DNAH2, DNAI4, DNAI7, DNAJC12, DNAJC22, DNAJC5B, DNALI1, DNM3, DOCK9, DPP10, DPP6, DPT, DRC8, DSEL, DSG2, DSG3, DSP, DUOX2, DUSP4, DUSP5, EBF1, ECHDC3, EDIL3, EDN1, EEF1A2, EFHD1, EFNA1, EFNA2, EFNB2, EFNB3, EFS, EGF, EGFR, EIF3H, ELAPOR1, ELAVL2, ELF3, ELOVL7, ENAH, ENDOD1, ENO2, ENOSF1, ENPP1, ENPP5, EPB41L5, EPDR1, EPHA4, EPHB1, EPHX3, EPHX4, EPPK1, EPS8L3, ERAP1, ERAP2, ERC2, ERLIN2, ESRP1, ETS2, EVA1C, EXPH5, EYA2, F12, F2RL1, F2RL2, F3, FA2H, FABP3, FABP6, FABP7, FAM133A, FAM162A, FAM169A, FAM171B, FAM20A, FAM3B, FAM3D, FANCI, FARP1, FAT4, FAXC, FBN2, FBXO32, FCER1G, FCGBP, FCGR3B, FCRL3, FGB, FGF1, FGF9, FGFBP1, FGFBP2, FGL1, FGL2, FHOD3, FLT1, FMO3, FMO5, FN1, FNDC5, FOSL2, FOXA3, FOXE1, FOXF2, FOXG1, FOXP2, FPR3, FREM2, FRMD5, FUT9, FYB1, FZD3, G6PD, GABRB2, GABRB3, GABRP, GALNT10, GALNT14, GALNT6, GAP43, GAREM1, GAS2, GASK1B, GATA3, GBP3, GCLM, GCNT1, GGH, GGT6, GINS1, GJA1, GJB1, GJB6, GK, GKN1, GLCCI1, GLIS3, GLS, GNA14, GNAL, GNAS, GNG4, GNLY, GOLM1, GOLT1A, GPAT2, GPLD1, GPM6B, GPNMB, GPR143, GPR158, GPR27, GPR34, GPR82, GPR84, GPRC5A, GPX8, GRB14, GREM2, GRIN2A, GRP, GRTP1, GSDMB, GSTM3, GSTO2, GSTT1, GSTT2, GXYLT2, GZMA, H1-0, H1-2, HABP2, HAL, HAS3, HENMT1, HERC6, HGD, HGF, HHIP, HHIPL2, HILPDA, HINT3, HKDC1, HLA-DPA1, HLF, HMCN1, HMGA2, HMGB3, HMGCLL1, HMOX1, HNF4A, HNF4G, HOXA10, HOXA3, HOXB2, HOXB3, HOXC10, HOXC9, HOXD10, HOXD4, HS3ST2, HS3ST3B1, HSD11B2, HSPA6, HTR2B, HTRA4, IBSP, ICOS, IDO1, IER5L, IFI27, IFI6, IFIT1, IFIT2, IFIT3, IFITM10, IFT56, IGF2BP2, IGFBP1, IGFBP2, IGFBP6, IGFBPL1, IGFL2, IGSF3, IGSF6, IGSF9, IL13RA2, IL17RD, IL1B, IL1R2, IL20RB, IL22RA1, IL31RA, IL33R, IL4I1, IL7, ILDR2, IMPA2, INAVA, INPP4B, IP6K3, IPCEF1, IRAK3, IRS1, IRX5, ISL1, ITGA1, ITGA10, ITGA11, ITGB6, ITGB8, ITIH2, ITLN1, ITPKA, ITPRID1, IYD, JCHAIN, JPH1, JPH3, JPT1, KAZN, KBTBD11, KBTBD12, KCNE3, KCNE4, KCNJ16, KCNN4, KCNQ3, KCTD15, KDR, KHDRBS3, KIF15, KIF16B, KLB, KLF5, KLF8, KLHDC7B, KLHL13, KLK6, KLK7, KLRB1, KRT14, KRT19, KRT5, KRT6A, KRT6B, KRT81, KYNU, L1CAM, LACTB2, LAMA1, LAMB3, LAMC2, LAMP5, LBP, LCN2, LDOC1, LEMD1, LGALS2, LGR5, LHX9, LIF, LIFR, LIPG, LMF1, LOC389831, LONRF2, LONRF3, LOXL4, LPAR3, LPCAT1, LRCH2, LRP2, LRP8, LRRC31, LRRN1, LRRN4, LSAMP, LY6D, LY6E, LYPD1, LYPD6, MACC1, MACF1, MACROD2, MAOA, MAP3K9, MAP7D2, MAP9, MARK1, MATCAP2, MBOAT2, MCM4, MCOLN3, MCTP1, MDK, MDM2, ME1, MELTF, MET, MFAP2, MFAP3L, MFAP5, MFSD2A, MLF1, MMP10, MMP16, MMP28, MMP3, MMP7, MNS1, MORF4L2, MPPED2, MPZL2, MRAP2, MRPL43, MTAP, MUC15, MUC16, MUC17, MUC20, MUC4, MUC5B, MX2, MYB, MYO5B, NCKAP5, NCOA7, NDP, NEBL, NEDD9, NEFH, NEFL, NEXN, NFE2L3, NFIL3, NHSL1, NKX3-1, NLGN4X, NLGN4Y, NMNAT2, NMU, NOSTRIN, NOX4, NPAS3, NPL, NPR3, NPTX2, NR0B2, NRK, NRN1, NSUN7, NT5E, NTN4, NUB1, OAS1, OAS2, OAS3, OASL, OCLN, ODAM, OIP5, OLFML3, OLIG1, OPCML, OPRK1, OR7D2, ORM1, OSM, OSR2, OTULINL, OVOL1, OXTR, PABIR2, PABPC4L, PAPPA, PARM1, PBK, PBLD, PCDH17, PCDH8, PCDHB14, PCDHB16, PCDHB2, PCDHB5, PCDHB6, PCDHB7, PCLO, PCP4, PCP4L1, PDE10A, PDE1A, PDE3B, PDE4C, PDE4D, PDGFRA, PDK4, PDZD2, PDZK1IP1, PDZRN4, PEG10, PEG3, PER3, PERP, PEX6, PGAP4, PGBD5, PGM2L1, PHACTR2, PHACTR3, PHEX, PHLDA1, PHLDB2, PI3, PID1, PIP, PITPNM3, PKIB, PKP1, PLA1A, PLA2G12B, PLA2G7, PLAAT1, PLAAT4, PLAG1, PLAUR, PLBD1, PLCB1, PLCL1, PLEKHG4B, PLPPR4, PLXDC1, PMEPA1, PNMA2, PNMA8A, PNPLA3, POPDC3, POU2AF3, POU3F2, PPM1H, PPP1R14C, PPP1R14D, PPP1R9A, PPP2R2C, PRAME, PRDM16, PRDM5, PRKAA2, PRLR, PROX1, PRR15, PRSS21, PRSS23, PRTG, PSCA, PSMB9, PSPH, PTGR1, PTPN22, PTPRG, PTPRH, PTPRR, PWWP3B, PYGL, QPRT, RAB11FIP1, RAB11FIP3, RAB15, RAB27B, RAB38, RAB3B, RAB3IP, RAB7B, RAD51AP1, RARRES1, RASD1, RASEF, RASGRF1, RASGRP1, RASSF6, RCAN2, RDH10, RERGL, RGS13, RGS18, RGS2, RGS20, RGS5, RHOBTB3, RHPN2, RIMKLB, RIMS1, RIMS2, RIPOR2, RMDN2, RNASE4, RNASE6, RND1, RNF183, RNF213, RPAIN, RPL39L, RPS21, RPS6KA6, RSAD2, RTP4, RXFP1, RYR1, S100A14, S100A2, S100A9, S100P, SACK1A, SACK1H, SAMD5, SAMD9L, SAMHD1, SAXO6, SCAND3, SCEL, SCG5, SCGB2A1, SCGB3A1, SCN1A, SCNN1A, SCNN1G, SCUBE3, SDC1, SDC2, SDR16C5, SEMA6A, SEMA6D, SERINC2, SERPINA1, SERPINA3, SERTAD4, SESN3, SETD9, SFN, SGCD, SGO2, SGSM1, SHANK2, SHH, SHISAL1, SIRAL2, SIX1, SIX2, SLC12A8, SLC14A1, SLC16A1, SLC16A6, SLC16A7, SLC16A9, SLC18A2, SLC1A1, SLC1A2, SLC1A3, SLC24A2, SLC24A3, SLC25A18, SLC25A29, SLC25A37, SLC28A3, SLC34A2, SLC35F3, SLC35G1, SLC41A2, SLC44A5, SLC4A4, SLC60A1, SLC67A1, SLC6A1, SLC6A3, SLC6A8, SLCO1B3, SLCO2A1, SLITRK5, SLITRK6, SMIM24, SMPDL3A, SOCS2, SORCS2, SORD, SORL1, SOX2, SOX6, SP5, SPAG4, SPAG9, SPINK13, SPINK4, SPINK5, SPON1, SPP2, SPRED1, SPRR1A, SPRR1B, SQLE, SRD5A1, SRD5A2, SRD5A3, SST, ST18, ST3GAL1, ST6GALNAC1, STC2, STK17B, STK26, STOX2, STRIP2, STX19, STXBP6, STYK1, SUCNR1, SUGCT, SULT1C2, SUSD4, SYNDIG1, SYT1, SYT8, SYTL5, TBX5, TCEA3, TCEAL2, TCN1, TCP11L2, TDRD9, TENM1, TENM2, TENT5C, TESC, TEX9, TFAP2A, TFAP2B, TFAP2C, TFAP2D, TFCP2L1, TFF1, TFF3, TFPI, TGFA, TGFB2, THAP2, THBS1, THNSL2, THRB, THSD7A, TIMP1, TLCD4, TLR7, TM4SF1, TM4SF20, TM4SF5, TM7SF3, TMED6, TMEM107, TMEM108, TMEM139, TMEM150C, TMEM163, TMEM176A, TMEM178A, TMEM213, TMEM237, TMEM255A, TMEM45A, TMEM52B, TMEM71, TMEM97, TMPRSS11E, TMPRSS3, TMPRSS4, TMT1B, TMTC2, TNFRSF11A, TNFRSF11B, TNFRSF21, TNFSF8, TNIK, TOX2, TPBG, TPD52, TREM2, TRIM16, TRIM2, TRIM29, TRIM36, TRIM55, TRIM6, TRIP11, TRNP1, TRPM8, TSPAN12, TSPAN8, TSPYL5, TTC9, TTK, TUSC3, TYROBP, TYRP1, UBASH3B, UBXN10, UGT8, ULBP2, UNC5CL, USP13, VANGL2, VAPA, VASH2, VAV3, VIL1, VNN1, VSIG1, VSIG10L, VTCN1, VWA1, VWDE, WASF1, WASF3, WFDC1, WFDC3, WNT5A, XG, YEATS4, ZBTB20, ZBTB7C, ZG16B, ZIC1, ZIC2, ZNF114, ZNF165, ZNF280B, ZNF300, ZNF311, ZNF365, ZNF415, ZNF506, ZNF540, ZNF626, ZNF667, ZNF682, ZNF711, ZNF85, ZNF880

Column: pone.0108818.s004.xls-PL-Gene
Genes (597): AADAC, AASS, ABCA12, ABCA8, ABCC6, ABI3BP, ACACB, ACADSB, ACSS3, ADAM12, ADAMDEC1, ADAMTS12, ADAMTS8, ADAMTSL3, ADCY9, ADGRB3, ADGRD1, ADGRF5, ADH1B, ADH1C, ADM, ADORA3, ADRB1, AFF3, AHNAK2, AIM2, AK9, ALDH2, ALKAL2, ANGPT1, ANGPTL1, ANKRD29, ANKRD44, ANO3, AQP1, AQP3, AQP4, AR, ARFGEF3, ARHGEF26, ARL4C, ART4, ASPA, ASPHD2, ATOH8, ATP13A4, ATP8A1, B3GALT2, BCHE, BCL2L15, BDH2, BEAN1, BEND7, BICD1, BIRC5, BMAL2, BMP5, BMX, BNIPL, BTNL9, BUB1, BUB1B, C16orf89, C1QTNF7, C1orf116, C2CD4A, C4BPA, C5, C6, C7, C8orf34, CA9, CAB39L, CACNA1D, CACNB4, CADM1, CALCRL, CAMK1D, CAPSL, CASZ1, CATSPERD, CAVIN2, CC2D2A, CCBE1, CCDC146, CCDC34, CCDC68, CCL20, CCN4, CCNA2, CCNB1, CCNB2, CCNE1, CCR1, CD109, CD1C, CD44, CD69, CDA, CDC6, CDCA2, CDCA3, CDCP1, CDH26, CDH3, CDK5R1, CDKL2, CDON, CEACAM8, CEBPA, CENPE, CENPK, CENPW, CEP126, CEP55, CFAP210, CFAP221, CFAP43, CFAP70, CGNL1, CHEK1, CHI3L1, CHRDL1, CHRM3, CHURC1, CIMAP3, CLDN18, CLIC5, CLU, CLXN, CNKSR2, COL11A1, COL4A3, COL4A4, COL4A6, COL5A2, COXFA4L3, CP, CPAMD8, CPD, CPM, CPXM1, CROT, CST4, CTHRC1, CTSB, CTSV, CXCL1, CXCL10, CXCL11, CXCL6, CYBRD1, CYP4B1, CYP4Z1, CYS1, DAPK1, DCUN1D5, DENND1A, DEPDC1, DLC1, DLGAP5, DNAH10, DNAH12, DNAH7, DNAH9, DNAI7, DNAJC12, DNAJC22, DNALI1, DOCK9, DRAM1, DSP, DUSP4, DYNLRB2, E2F8, ECRG4, EDNRB, EFHB, EIF1AY, ELOVL6, EMCN, EMP2, ENPP1, ENTREP1, EPB41L5, EPHX4, EPSTI1, ERBB4, ERICH3, ERO1A, ESPL1, ESYT3, ETS2, EXPH5, F12, FABP4, FAM13C, FAM184A, FAM3C, FAM81B, FANCI, FAT3, FAT4, FBN2, FBXO11, FBXO15, FBXO32, FCGR3B, FGB, FGF1, FGF18, FGF9, FGFBP1, FGFR4, FGL1, FHL1, FHL5, FHOD3, FILIP1, FLRT3, FNDC1, FOS, FOSL2, FOXA2, FREM2, FRMD5, FUT9, G6PD, GALNT14, GALNT6, GATA6, GCNT1, GDF10, GFRA1, GGH, GINS1, GJB2, GKN2, GLCCI1, GLS, GOLM1, GPC3, GPD1L, GPLD1, GPM6A, GPM6B, GPR27, GPR84, GPRASP1, GPX8, GREM1, GRIA1, GRP, GSTA1, GSTM3, GUCY1A2, HHIPL2, HILPDA, HJURP, HLF, HMGB3, HMMR, HMOX1, HOPX, HOXB2, HSD17B6, HSDL2, HYDIN, ID4, IDO1, IGFL2, IGSF10, IGSF9, IL1R2, IL1RAP, IL20RB, IL33, IL6R, INMT, INPP4B, IRX1, IRX2, ITGA9, ITGB8, ITPKA, JPH1, JPT1, KCNE3, KCNN4, KCNRG, KIF11, KIF13A, KIF14, KIF15, KIF18B, KIF20A, KIF2C, KIF4A, KISS1R, KLF15, KLHDC7B, KLHL7, KNL1, KRT19, KRT6A, KRT6B, KYNU, LAMC2, LAMP3, LCN2, LDB3, LEFTY2, LIFR, LIMCH1, LIPG, LRCH2, LRRC15, LRRC31, LRRC36, LRRK2, LY6D, LYPD1, LYPD3, MACF1, MAGI1, MAMDC2, MAOA, MAOB, MB, MCM4, MDH1B, MDK, MECOM, MELK, MELTF, MICU3, MMD, MMP1, MMP10, MMP12, MMP13, MMP28, MOCOS, MS4A2, MTFR2, MTHFR, MUC15, MUC16, MUC4, MXRA5, MYH10, MYOCD, MYRIP, NCAPH, NDC80, NDP, NEBL, NECTIN3, NEDD4L, NEK2, NELL1, NFIA, NHSL1, NME1, NMU, NOSTRIN, NR3C2, NSUN7, NTNG1, NUDT7, NUF2, NUSAP1, OAS1, OAS3, OIP5, OLFM1, OLFML2B, OR51E1, OSBPL6, PBK, PCDH20, PCDH7, PCDHB14, PDE8B, PDK1, PDK4, PDZD2, PEBP4, PEG3, PER1, PER3, PFKP, PGBD5, PGC, PGM2L1, PGM5, PHACTR1, PI3, PID1, PIK3R1, PIP, PITPNM3, PKIB, PKNOX2, PLAUR, PLCE1, PLCH1, PLEK2, PLEKHH2, PLPP4, PLXNA2, PPP1R14D, PRDM16, PRDM5, PREX2, PRG4, PRKAA2, PRLR, PRR11, PRR15, PRSS12, PRTG, PTCH1, PTHLH, PTPRH, PXDN, PYGL, QSOX1, RAD51AP1, RAD54L, RALGAPA2, RBMS3, RCAN2, REEP3, REPS2, RERG, RGS13, RGS20, RGS22, RHPN2, RMDN2, RNF180, RNF182, RNF183, ROBO2, RPL39L, RRM2, RUNDC3B, RUNX2, S100A2, S100A9, S100P, SACK1A, SACK1D, SAMD9L, SCARA3, SCARA5, SCG5, SCGB1A1, SCGB3A1, SCGB3A2, SCIN, SCN1A, SCN2B, SCN4B, SCN7A, SCTR, SEC14L3, SEC14L4, SEC24A, SELENOP, SERPINB5, SERPIND1, SETBP1, SFN, SFTPB, SFTPD, SGO2, SGSM1, SHANK2, SHC3, SHCBP1, SLC12A8, SLC15A2, SLC18A2, SLC1A2, SLC22A3, SLC24A2, SLC25A27, SLC26A9, SLC28A3, SLC34A2, SLC41A2, SLC46A2, SLC4A11, SLC5A9, SLC6A8, SLC7A11, SLPI, SMAD9, SNTN, SNX30, SORBS2, SOX17, SOX6, SPAG4, SPAG5, SPAG9, SPATA18, SPATA6, SPMIP6, SPOCK1, SPRR1A, SPRR1B, SRD5A1, SRD5A3, SRPX2, ST3GAL6, STEAP1, STEAP4, STIL, STK33, STOX2, STRIP2, SULF1, SULF2, SUSD2, SYNE1, TAPT1, TBX5, TCF21, TCN1, TCP11L2, TDRD10, TENM4, TFAP2A, TFCP2L1, TGFA, TGFBR3, THBS2, THRB, TIMP1, TK1, TLCD4, TMEM108, TMEM158, TMEM163, TMEM170B, TMEM176A, TMEM243, TMEM45A, TMPRSS11E, TMPRSS2, TMPRSS4, TNFRSF21, TNFSF11, TNFSF15, TNNC1, TOP2A, TPBG, TPPP3, TRHDE, TRIM16, TRIM29, TRIM59, TRIP11, TRIP13, TRPM8, TSPAN7, TTK, TUB, TWIST1, TXNL1, TYRP1, UBE2C, UBE2T, UGT8, UHRF1, USP13, USP44, VAPA, VNN1, VSIG2, VTCN1, WASF3, WDR17, WFDC3, WIF1, ZBTB16, ZBTB20, ZG16B, ZIC2, ZMYND12, ZNF385B, ZNF540, ZNF682, ZNF704

Column: pone.0108818.s004.xls-L-Gene
Genes (202): ACSS3, ADAMDEC1, ADH1C, ADM, ADORA3, ADRB1, AGR2, ANKRD36C, ANOS1, AQP5, ARHGAP20, ARL14, ARNT2, ATP8A1, B3GLCT, BAAT, BCAS1, BST2, C1QB, C2CD4A, C4BPA, CA9, CALCRL, CCL20, CCR2, CDK6, CENPV, CLK4, CNMD, CNTN1, COL17A1, CPA3, CRIP1, CRISPLD1, CRLF1, CST6, CTTN, CXCL1, CYP39A1, CYP4B1, CYP7B1, DDIT4L, DDX43, DENND1A, DKK2, DNM3, DOCK9, DSG3, DUOX2, EDN1, EEF1A2, EFHD1, ENPP1, EPHA4, EPHX3, EPHX4, EPPK1, ERAP1, ERC2, ERLIN2, FAM133A, FANCI, FBN2, FCGBP, FCGR3B, FDCSP, FGB, FGF1, FGFBP1, FGL1, FOSL2, FRMD5, G6PD, GABRB3, GALNT6, GAP43, GCNT1, GGH, GINS1, GKN1, GLCCI1, GLS, GNG4, GPR82, GPR84, GRB14, HEY1, HGD, HHIPL2, HLA-DQB1, HMOX1, IDO1, IGFL2, IGSF9, IL1B, IL31RA, ILDR2, INPP4B, ITLN1, KLHDC7B, KRT14, KRT6A, KRT6B, L1CAM, LCN2, LEMD1, LIPG, LMF1, LONRF2, LOXL4, LRP2, LY6D, MCM4, MCOLN3, MDM2, MELTF, MET, MMP7, MTAP, MUC16, MUC20, NEFH, NHSL1, NMU, NSUN7, OAS1, OAS2, OASL, OIP5, OLFML3, OSM, PARM1, PBK, PCDHB6, PDE4D, PDZK1IP1, PGBD5, PHACTR2, PI3, PIP, PPM1H, PPP1R14C, PPP1R14D, PRAME, PRKAA2, PRLR, PSCA, PSMB9, PTGR1, PTPRG, RGS20, RIPOR2, RND1, RNF183, RNF213, RPAIN, S100A14, S100P, SACK1A, SACK1H, SAMD9L, SCAND3, SERPINA3, SLC1A2, SLC35F3, SLC44A5, SLC6A8, SLITRK5, SPINK13, SPRED1, SPRR1A, SPRR1B, SRD5A1, STC2, TCP11L2, TFAP2B, TFPI, THRB, TM4SF1, TMEM139, TMEM163, TMEM178A, TMEM255A, TMT1B, TPBG, TREM2, TRIM36, TRIM6, TRIP11, TSPAN12, TSPAN8, TUSC3, VNN1, VTCN1, VWDE, XG, ZIC1, ZNF165, ZNF311, ZNF506, ZNF540, ZNF880

Column: pone.0108818.s004.xls-Dev-Gene
Genes (122): AADAC, ADGRF1, ADH1C, AGR3, ANXA10, AQP4, AZGP1, BPIFB1, C16orf89, C4BPA, C7, CA12, CCL20, CEACAM5, CEACAM7, CFAP251, CFAP95, CHGB, CHI3L1, CHRDL1, CIMIP1, CLDN10, CLDN18, CLDN2, CLTRN, COL11A1, CP, CXCL11, CXCL13, CXCL6, CYP3A5, CYP4B1, DDX3Y, DKK1, DNAH12, DNAJC12, ECRG4, EIF1AY, ELAPOR1, EREG, ERICH3, FAM3B, FGB, FOSB, GABRP, GCNT3, GFRA3, GJB2, GJB6, GKN2, GPM6A, GPX2, GREM1, GSTA1, GSTT1, HHIP, HLA-DQA1, HLA-DQB1, HORMAD1, HSD17B2, HSD17B6, IRX1, KCNJ15, KRT6A, LGALS4, LGSN, LRRC31, LRRC36, MACROD2, MAMDC2, MAP7D2, MMP1, MMP10, MMP12, MMP13, MS4A1, MUC4, MUC5B, NELL1, OGN, PCDH20, PGC, PTPRZ1, PWWP3B, REG4, RPS4Y1, S100A2, S100P, SCARA5, SCEL, SCGB1A1, SCGB2A1, SCGB3A1, SCGB3A2, SCIN, SELE, SERPINB5, SERPIND1, SFTPB, SFTPD, SLC1A7, SLC44A5, SLC6A14, SLITRK6, SNTN, SOX2, SPINK5, SPRR1B, SUSD2, SYT13, TCN1, TFF1, TFPI2, TM4SF4, TMED6, TMEM100, TRPM8, TSPAN8, USP9Y, VSIG1, WIF1, ZNF385B

Column: pone.0108818.s004.xls-Cor-Gene
Genes (1190): AAGAB, ABCG8, ABHD12, ABHD18, ABI3, ABLIM2, ABRACL, ABTB1, ACACB, ACADM, ACBD4, ACR, ACRBP, ADAM10, ADAM29, ADAMTS18, ADCK2, ADCY1, ADCY9, ADCYAP1R1, ADGRF4, ADH1C, ADM, ADRB1, ADRM1, AFF3, AFF4, AFM, AGPS, AKAP11, ALG10, ALG13, ALOXE3, ANGEL2, ANKRD40CL, ANKRD44, ANKRD52, ANO10, ANO7, ANTXR1, AP1B1, AP2M1, APEX2, APOL4, APPBP2, AREG, ARHGAP1, ARHGEF10, ARHGEF2, ARID4A, ARID5B, ARL4C, ARLN, ARPC3, ARRB1, ASB7, ASCC3, ASF1B, ASPM, ATF2, ATF7IP, ATG101, ATG2B, ATG7, ATL1, ATOH1, ATP13A3, ATP6V1D, ATP8A1, ATP8B2, ATPAF1, ATXN3, AUNIP, AVEN, AVL9, AVPR1B, AVPR2, B3GALT4, BAG4, BAGE, BCAN, BCAT2, BCL2L15, BCL9L, BCOR, BDP1, BICRAL, BIRC5, BLM, BLOC1S4, BLZF1, BMF, BORA, BPIFB2, BPNT2, BRD8, BRF2, BRME1, BRPF3, BST2, BTBD7, BUB1B, C14orf93, C15orf62, C19orf44, C1GALT1C1, C1QB, C22orf42, C3orf38, C5orf47, C5orf58, C6orf89, CABLES2, CACNA2D1, CACNB4, CACNG5, CACUL1, CADPS, CAMTA2, CAPG, CARD19, CARMIL3, CASP2, CASP5, CASZ1, CBLN3, CCDC13, CCDC157, CCDC169, CCDC171, CCDC172, CCDC54, CCDC57, CCDC82, CCDC87, CCDC88C, CCL20, CCNB1IP1, CCNB2, CCND3, CCNL2, CCNP, CCNT2, CCSAP, CD14, CD276, CD79B, CD84, CDC14A, CDC14B, CDC25A, CDC42BPB, CDCA2, CDCA3, CDCA5, CDCP1, CDHR1, CDK19, CDKL3, CDRT15, CDSN, CELF1, CENPI, CENPN, CENPV, CENPW, CEP126, CEP41, CEP55, CEP68, CEP76, CEP95, CFAP410, CFL1, CHIC1, CHIC2, CHMP4B, CHRNA5, CHST11, CHST14, CIAO1, CIDEC, CIITA, CILK1, CIP2A, CIRBP, CIZ1, CKAP2L, CLASP2, CLDN15, CLDND2, CLK4, CLVS2, CMTM3, CNDP2, CNOT4, CNOT6L, CNOT9, CNST, COA1, COL22A1, COL4A2, COMMD7, COPB1, COPE, CORO1B, COX19, COX5A, COX6C, COXFA4L2, COXFA4L3, CPA6, CPN2, CPXM2, CREB1, CREBRF, CRISPLD2, CRX, CRY2, CRYZL1, CSF1, CSF1R, CSN1S1, CSN2, CSNK1A1, CSNK1G3, CSTF2, CTBP2, CTC1, CTSB, CTTN, CTTNBP2NL, CWC15, CXCR2, CYB5R4, CYFIP1, CYP19A1, CYP2W1, CYP4B1, CYP7B1, CYTH2, DALRD3, DBF4B, DBNL, DCC, DCHS2, DCTN2, DCUN1D5, DDRGK1, DDX10, DDX31, DDX3X, DDX5, DDX60L, DELE1, DENND1A, DENND2C, DEPDC1, DGKE, DGKZ, DGUOK, DHRSX, DIAPH3, DIP2A, DLGAP2, DNAJC15, DNAJC2, DNAJC27, DND1, DOCK9, DOP1A, DORIP1, DPH3, DPH6, DPP8, DPPA4, DPYD, DRP2, DSCAM, DSP, DUT, E2F1, E2F2, ECD, ECPAS, EDA, EDC3, EDRF1, EEF1A2, EEPD1, EFCAB6, EFCC1, EIF1, EIF3L, EIF4EBP1, EIF5, ELAVL4, ELF4, ELK3, EML5, EMSY, ENAH, ENOSF1, ENPP1, ENTPD7, EPHA6, EPS15, EPS8L3, ERAP2, ERLIN2, ERO1A, ESCO2, ESPL1, ESYT2, ETFA, ETV6, EXOC3L4, EZH1, F9, FAM111B, FAM114A1, FAM120A, FAM133A, FAM135B, FAM20C, FAM76A, FAM89B, FANCI, FASTKD5, FAT4, FBXL17, FBXL18, FBXL20, FBXO11, FBXO22, FBXO32, FBXO42, FBXO45, FBXO9, FCF1, FEM1B, FGF1, FGF23, FILIP1, FLI1, FLT4, FOSL2, FOXI1, FRMD5, FUT7, G6PC1, G6PD, GABRA1, GAL, GAL3ST3, GAL3ST4, GALNT16, GALNT6, GBX2, GCNT1, GDAP2, GFAP, GFER, GFM2, GFRA1, GGA2, GGACT, GHRHR, GID4, GIGYF2, GIMAP8, GINS1, GINS2, GINS4, GJA5, GJB5, GLCCI1, GLCE, GLS, GM2A, GNB5, GOLGA5, GOPC, GPAT4, GPLD1, GPR12, GPR137B, GPR156, GPR161, GPR21, GPR82, GPR84, GRID2, GRIK2, GRIK5, GRIN2C, GRIN2D, GRK4, GRK5, GRPR, GSC, GSK3A, GSX1, GTF2E2, H1-3, HAAO, HABP4, HACD2, HAUS2, HAVCR2, HAX1, HCAR1, HCFC2, HCN4, HEATR5B, HELQ, HGSNAT, HIC2, HIF3A, HILPDA, HK1, HMGCLL1, HMOX1, HNRNPA3, HNRNPLL, HPF1, HR, HRAS, HRH1, HS3ST3B1, HSDL2, HSPA14, HSPA9, HTR1B, HYCC1, IER5L, IFITM10, IFT56, IFT80, IGF1R, IGFN1, IGIP, IGSF9, IGSF9B, IKBKG, IKZF1, IKZF2, IKZF5, IL11RA, IL17RC, IL19, IL1B, IL23A, IL33R, IL4I1, IL6R, IL6ST, ILRUN, INCENP, ING3, INKA2, INPP4A, INPP4B, INTS4, INTS8, IPMK, IQCH, IRAK4, IRGC, IRGQ, ISOC2, ITGAD, ITPKB, ITPR1, ITPRIPL2, IZUMO4, JADE1, JAZF1, JMJD1C, JMY, KCNC1, KCNE5, KCNG4, KCNH5, KCNJ3, KCTD17, KCTD20, KDELR2, KDM4C, KDM5A, KDM7A, KHDRBS1, KIAA1549L, KIF26A, KIF2C, KIF3A, KIF4A, KIFBP, KIZ, KLC3, KLF7, KLF8, KLHDC1, KLHDC7B, KLHL35, KLHL36, KMT2E, KNG1, KNL1, KPLCE, KPNA4, KPNA5, KRABD4, KRIT1, KRT25, KRT6A, KRT6B, KRT71, KRT9, KRTAP11-1, KRTAP5-9, L3MBTL1, LACC1, LACTB, LAMP2, LAMTOR2, LAMTOR5, LARS2, LCN1, LCORL, LEO1, LEPROT, LETM1, LGALS1, LHFPL2, LHFPL5, LHX2, LHX5, LILRB4, LINGO3, LIPC, LMF1, LNPEP, LOXL3, LPAR5, LPCAT4, LPO, LPXN, LRATD2, LRRC43, LRRC59, LRTM1, LSAMP, LSM1, LUC7L, LUC7L2, LY6G6C, LYRM7, LYZL6, M1AP, MACF1, MAGEB1, MALSU1, MAML3, MAN1A2, MAN1B1, MANF, MAP2K7, MAP3K3, MAP3K9, MAPK1IP1L, MARK4, MAS1, MAU2, MBD2, MBNL1, MBTD1, MCCC2, MCF2L, MCM4, MCM5, MCTS1, MDGA2, MDM4, MDN1, MED10, MED14, MEIOC, MELK, MELTF, MESD, METTL16, MFSD12, MGAT5, MICAL3, MICU2, MIDN, MIMS1, MINDY2, MINDY3, MIX23, MKNK2, MMAB, MMP14, MOB3B, MORC1, MORN1, MPI, MPLKIP, MPRIP, MRO, MROH8, MRPL19, MRPL21, MRPS35, MSTN, MT-ND6, MTAP, MTCH2, MTHFR, MTMR14, MTO1, MUC19, MUC7, MYBL2, MYH3, MYL11, MYLK3, MYLK4, MYO18A, MYO1B, MYO1E, MYO3B, MYO5A, MYO7A, MYO9A, MYSM1, NAA16, NAA20, NAA38, NBAS, NCOR1, NCSTN, NDUFA11, NDUFA5, NDUFA9, NDUFAF8, NDUFS4, NECTIN2, NEDD8, NEFH, NEK2, NEK8, NEMP1, NEU4, NEXMIF, NF1, NFATC2IP, NFATC4, NFIA, NFIX, NHLRC2, NHLRC3, NIPA2, NIT2, NKAIN3, NKTR, NKX2-5, NKX3-1, NME6, NNT, NOBOX, NOL12, NOP10, NOTCH4, NR2C1, NR3C1, NR3C2, NRAS, NRBP1, NRSN1, NSDHL, NT5C2, NTMT1, NUCKS1, NUMB, NUP58, NUSAP1, ODF4, OIP5, OLFM2, OR10H1, OR14J1, OR2F1, OR2H1, OR7C2, ORMDL2, OSMR, OSTF1, OTUB1, OTUB2, OVOL1, P2RX7, P4HA2, P4HA3, PADI2, PAFAH1B2, PAK1, PANK3, PANX1, PARD6G, PARP11, PATE1, PATL1, PBK, PCF11, PCGF1, PCNX1, PCSK7, PCYT1A, PDAP1, PDCL2, PDE11A, PDE12, PDE4D, PDGFB, PDIA3, PDLIM5, PDZD11, PER1, PEX3, PFN4, PGAM5, PGBD3, PGBD5, PGGT1B, PGLS, PHACTR1, PHEX, PHF1, PHKG2, PHLPP2, PHYKPL, PI3, PIAS2, PIGL, PIK3C3, PIK3R5, PIKFYVE, PIP, PKM, PLAUR, PLBD2, PLD6, PLEKHA3, PLGRKT, PLIN5, PLP2, PLXNA1, PLXNC1, PML, POC1A, POGZ, POLK, POLQ, POLR2G, POM121, POU2F1, POU4F3, POU6F1, PPCDC, PPIB, PPIF, PPM1F, PPME1, PPP1R14D, PPP1R9B, PPP2R1A, PPP4R3C, PPWD1, PRAF2, PRDM4, PRKAA2, PRKAG1, PRKAG2, PRKAR1B, PRMT2, PRMT2IP, PROKR2, PRPF4, PRPSAP2, PRR29, PRSS36, PSMA4, PSMA5, PSMD2, PSME4, PSMG4, PTBP3, PTCD3, PTGFRN, PTH2R, PTPN4, PTPN9, PURA, PVR, PYGL, QDPR, QTGAL, QTMAN, QTRT2, R3HDML, RAB11B, RAB20, RAB35, RAB39A, RAC1, RAD51AP1, RALGAPA1, RAMP1, RANGAP1, RAP2B, RAP2C, RASL10A, RASSF4, RBBP4, RBM25, RBM26, RBM45, RBP3, RCCD1, RDM1, RECQL4, REEP4, REPS1, RETSAT, REV3L, RFPL1, RFXAP, RGS20, RGSL1, RHOC, RHOD, RHOF, RHOV, RHPN1, RIMS4, RMDN2, RMND5A, RNF121, RNF141, RNF170, RNF183, RNF186, RNF24, RNF26, RNFT2, RORA, RPP30, RPS6KA5, RPUSD2, RPUSD3, RRM2, RSPH3, RTCA, RTL8A, RTP1, RUBCN, RUFY3, S100A11, S100A16, S100A7, S100A7A, S100P, S1PR3, SACK1A, SACK1B, SAGE1, SAMD1, SAMD8, SARM1, SCAI, SCARB1, SCLT1, SCLY, SCN2B, SCT, SDE2, SDHAF2, SDS, SEC22C, SEC24D, SEC63, SEMA6A, SEMA7A, SENP7, SERPINB8, SERPINC1, SESN3, SETBP1, SETX, SEZ6, SFPQ, SFT2D1, SGPL1, SGSM2, SH3GL1, SH3RF2, SHH, SHMT2, SKA2, SKA3, SKAP2, SLAIN2, SLC18A2, SLC1A3, SLC22A7, SLC24A2, SLC24A4, SLC25A10, SLC25A26, SLC25A29, SLC25A51, SLC26A7, SLC29A3, SLC2A1, SLC2A11, SLC30A1, SLC30A5, SLC30A7, SLC31A1, SLC36A1, SLC38A7, SLC39A13, SLC41A2, SLC44A1, SLC45A3, SLC49A4, SLC5A11, SLC60A2, SLC6A13, SLC6A16, SLC6A5, SLC6A8, SLC8A1, SLC9A5, SLC9D1, SMAD2, SMAD5, SMARCA5, SMCHD1, SMIM12, SMIM13, SMIM29, SMIM8, SNORC, SNRPB, SNX1, SNX22, SNX29, SNX33, SOBP, SORD, SOS2, SP1, SP100, SP3, SP7, SPAG9, SPATA21, SPATA6L, SPCS2, SPECC1, SPG7, SPIB, SPINT1, SPOP, SPPL2A, SPRN, SPRR4, SPTBN4, SQOR, SRARP, SREK1, SRP14, SRSF7, SRSF8, SRXN1, ST3GAL4, STAT2, STAT5B, STATH, STAU2, STK16, STK3, STPG2, STRBP, STX6, SULF2, SURF4, SV2B, SVEP1, SYCE2, SYNE3, SYNJ1, SYNJ2, SYNRG, SZRD1, TAAR8, TAC3, TAF4B, TAGAP, TARS1, TATDN2, TATDN3, TBC1D19, TBC1D7, TBR1, TBX1, TBX18, TBX5, TCAP, TCERG1, TCP11L2, TDRD9, TEAD4, TEF, TEX38, TFG, TFPI, TFPT, TGFBR1, THAP5, THRB, TIA1, TICAM1, TIMM23, TIMM8B, TIMP1, TK1, TM4SF5, TMCC1, TMCC2, TMED3, TMEM222, TMEM45A, TMEM52, TMEM79, TMEM86A, TMPRSS15, TNFRSF11A, TNP2, TNRC18, TNRC6C, TNS4, TOM1L2, TOR1A, TOR1AIP1, TOR1AIP2, TP53BP1, TPBG, TPM1, TPM3, TPM4, TPPP2, TRAPPC13, TRAPPC3L, TRAPPC9, TRDMT1, TRIAP1, TRIM13, TRIM21, TRIM47, TRIM67, TRIO, TRIP11, TRIP4, TRIQK, TRO, TROAP, TSG101, TSHB, TSKU, TSLIG2, TSNARE1, TSPO2, TSPYL2, TSPYL6, TSSK3, TTC23L, TTC39A, TTI2, TTK, TTLL2, TTLL3, TUB, TUBAL3, TUBE1, TUBGCP3, TUT4, TUT7, TWF2, TXLNG, TXNL4A, TYW2, UBE2C, UBE2F, UBE2V2, UBFD1, UBL7, UBR4, UBXN2B, UCHL3, UEVLD, UGGT1, UGT3A1, UNC13A, UQCC6, USH1G, USP25, USP45, USP53, USPL1, VAMP2, VAMP4, VANGL1, VAV2, VN1R2, VPS18, VPS33B, VTCN1, WAPL, WDR36, WDR76, WIPI2, WNK4, WNT9A, XPNPEP3, XRCC5, XYLB, YIF1B, YKT6, YTHDC1, YTHDC2, YWHAH, ZBED1, ZBTB12, ZC3H14, ZC3H6, ZC3H7B, ZCCHC4, ZDHHC12, ZDHHC17, ZDHHC18, ZDHHC5, ZFP42, ZFR, ZFYVE19, ZHX2, ZMYM2, ZNF134, ZNF3, ZNF326, ZNF37A, ZNF44, ZNF441, ZNF462, ZNF503, ZNF507, ZNF540, ZNF552, ZNF585A, ZNF592, ZNF608, ZNF609, ZNF619, ZNF622, ZNF652, ZNF700, ZNF709, ZNF71, ZNF710, ZNF765, ZNF777, ZNRF1, ZP4, ZSCAN2, ZWILCH, ZXDC, ZZEF1
